Source: Rummagene, which extracts columns of genes from supplementary tables. Genes are given as human symbols even where the study used another organism, and not in the table's order.

Genes (35): AKTIP, BIRC6, CDC34, UBE2A, UBE2B, UBE2C, UBE2D1, UBE2D2, UBE2D3, UBE2D4, UBE2E1, UBE2E2, UBE2E3, UBE2F, UBE2G1, UBE2G2, UBE2H, UBE2I, UBE2J1, UBE2J2, UBE2K, UBE2L3, UBE2L6, UBE2M, UBE2N, UBE2Q1, UBE2Q2, UBE2R2, UBE2S, UBE2T, UBE2U, UBE2V1, UBE2V2, UBE2W, UBE2Z
Column: jci-135-184665-s034.xlsx-Table_S1-Unnamed_1; jci-135-184665-s034.xlsx-Table_S2-Unnamed_1

Genes (89): ACSL3, ACTN1, AKR1B1, ALDOA, ALDOC, ANXA11, ANXA7, ARF4, CACYBP, CCDC6, CMAS, COPS4, CORO1C, CPNE3, CPPED1, CPSF7, CSNK2A2, DGKZ, DHX15, DIP2B, DNAJB1, DOCK11, DPYSL2, EEF1A2, EEF1D, EIF4B, ENO2, EPS15L1, FLNA, FNBP1, FUBP3, FUS, GEMIN5, GPD2, GRIPAP1, GSR, GTPBP1, H3-7, HCLS1, HNRNPA3, HNRNPL, IK, IKBKG, KCNAB2, LANCL1, LRCH4, LRRFIP1, LSM2, MAPK14, MBOAT7, MYO18A, NEK9, NFKB1, PDLIM1, PIH1D1, PIN1, PLEK, POLR2A, PPP2CB, PPT1, PRDX1, PRDX2, PSMC1, PSTPIP2, PTPN7, RAB6A, RECQL, RPP30, RRP12, RTN3, SEC23B, SEC23IP, SEC24A, SEC24B, SEC24C, SEPTIN11, SHKBP1, SNX1, SRI, TAF15, TAOK3, TBCB, TFG, TIA1, TRIM21, TUBGCP3, UBAP2L, XPO4, ZYX
Column: jci-135-184665-s034.xlsx-Table_S8-Unnamed_2

Genes (7): BTK, IRAK4, IRF4, NPM1, STAT3, UBE2N, VAV1
Column: jci-135-184665-s035.xlsx-S3C-Unnamed_1; jci-135-184665-s035.xlsx-S3D-Unnamed_1; jci-135-184665-s035.xlsx-S3E-Unnamed_1

Paper: PMC12077902
